Paper: PMC3934573
Source: Rummagene, which extracts columns of genes from supplementary tables. Genes are given as human symbols even where the study used another organism, and not in the table's order.

Column: v1.xml-Table_1-Target_gene
Genes (11): GAPDH KCNE1 KCNE2 KCNE3 KCNE4 KCNE5 KCNQ1 KCNQ2 KCNQ3 KCNQ4 KCNQ5

Column: v1.xml-Table_2-antibody
Genes (7): KCNE1 KCNE2 KCNE3 KCNE4 KCNQ1 KCNQ4 KCNQ5
